Paper: PMC6243280
Gene lists read by software from the paper's tables and supplementary files (Rummagene). Names were converted to human gene symbols, whatever the organism studied; row order is not kept.

Column: pnas.1808790115.sd01.xls-11_7_Surfaceome-Unnamed_17
Genes (281): CD58, CD160, NECTIN2, SLC4A1, TNFRSF14, CD34, CD320, CCR6, CD93, BST1, PROM1, KIR2DS1, TNFRSF13B, KLRK1, CD47, IL3RA, SIGLEC7, IL6R, RHAG, FCAMR, CD4, LILRA4, F3, ICAM4, CD27, TLR3, PLXNC1, CD151, IL15RA, SLAMF6, IL17RA, ITGB2, SEMA4D, ADAM8, MSR1, ICOSLG, TLR1, CD274, PTGFRN, CD38, SLAMF7, FCRL5, GYPA, ICAM1, NGFR, PVR, F11R, CSF1R, ACKR1, CEACAM6, PRNP, CXCR6, CD59, CD180, IGF1R, CD96, PTGDR2, LAIR1, SIRPG, MPL, MME, CD83, KLRC2, INSR, ICOS, FCAR, NCAM1, CCR9, SIGLEC1, BST2, TLR2, FZD9, CD2, C5AR1, CSF2RB, FCGR1A, LIFR, CD82, CD164, SIRPB1, SIGLEC5, CXCR4, SELPLG, TNFRSF8, ART1, LY9, ATP1B3, KIT, FASLG, TLR6, SLAMF1, NECTIN3, CD53, MRC1, TNFRSF10A, DPP4, ART4, TLR9, TNFRSF1A, CD68, SLAMF8, CEACAM8, TREM1, TNFRSF11A, ITGB3, CEACAM5, CD33, ITGAV, ITGA1, S1PR1, BMPR1A, KEL, IFNGR1, TNFRSF21, NCR3, ENPEP, ITGAE, PTPRC, PECAM1, ICAM2, CSF3R, CSF2RA, CD69, TNFRSF18, NCR2, SEMA7A, LEPR, LAMP2, ITGB1, CD24, CD46, CCR8, IL12RB1, ITGA2B, LAMP3, CXCR3, LRP1, EVI2B, MCAM, CD84, KDR, IL21R, FZD4, LAMP1, GP5, IL18R1, IL10RA, CD177, NCR1, ENTPD1, CCR7, CD40LG, GYPC, FGFR4, CD248, KLRB1, CD163, TLR4, CD22, TNFRSF9, SIGLEC9, CD300LF, CD28, CCR3, IGF2R, FGFR1, TLR10, IGSF8, ABCG2, BTLA, IL6ST, CCR4, CRTAM, LAG3, VCAM1, CDH1, SLC44A1, CD44, SIGLEC6, PLAUR, MUC1, CD70, SDC1, CD9, PDCD1, TNFRSF17, L1CAM, NRP1, CR2, IL5RA, CD48, FZD10, ADGRE2, TNFRSF1B, CD226, BSG, TLR8, CDH5, CD302, NT5E, SELL, IL18RAP, CD109, BCAM, CTLA4, FCRL2, TNFSF4, MRC2, TNFSF13B, THBD, CD14, PTPRJ, GGT1, FCGR3B, CD7, FCRL1, FGFR3, SDC2, CD55, IL2RG, CD36, CD5, CXCR5, TNFSF8, TNFSF11, FCRL4, FCRL3, ABCB1, PDCD1LG2, CD74, SELP, CD52, ITGB4, MELTF, TNFRSF10C, CD40, FLT3, TNFRSF4, CCR1, THY1, ERBB2, ALK, TNFRSF10D, CD86, CR1, JAG1, ALCAM, CD200, CD63, SELE, CD80, CCR5, CXCR1, ADAM10, CLEC4M, SPN, FAS, IL4R, CD101, CD244, NECTIN1, FGFR2, ITGA5, CD19, TSPAN7, CD37, IL9R, CD276, CD6, CDH2, ACE, MST1R, CDCP1, IL7R, ICAM3, IL1R2, ANPEP, ITGA6, IL2RB, JAM2, CCR2
